Paper: PMC8843878
Gene lists read by software from the paper's tables and supplementary files (Rummagene). Names were converted to human gene symbols, whatever the organism studied; row order is not kept.

Column: mmc1.xlsx-S3-Unnamed_4; mmc1.xlsx-S3-Delete_duplicate_targets
Caption: Multimedia component 1
Genes (87): POR, DIO1, NR3C2, PLAU, AHR, CTSD, AR, RAF1, FOS, GSK3B, RB1, GSTM1, HIF1A, SELE, IKBKB, ACHE, EGF, MAPK8, IL6, ERBB2, DCAF5, MYC, PRSS1, GSTP1, ADRA2C, CYP1A1, BIRC5, EGFR, CHRNA2, ADRA1A, RELA, CAV1, PPARG, NR1I3, PON1, ALOX5, CHEK2, EIF6, ESR1, HSF1, PTGS1, NCOA1, F7, RUNX2, VCAM1, CYP3A4, ERBB3, NQO1, GABRA1, HTR3A, HK2, NCOA2, RUNX1T1, CYP1B1, RASA1, CHEK1, ESR2, AHSA1, MMP3, HSPB1, CCND1, CASP9, AKR1C3, PRKCA, PSMD3, GSTM2, ACACA, VEGFA, DUOX2, GRIA2, RXRB, TP53, CASP3, IRF1, ICAM1, OLR1, NPEPPS, PARP1, NFE2L2, PGR, CRP, IGFBP3, CTRB1, NFKBIA, CASP8, PTGER3, ADH1B
